Gene lists read by software from the paper's tables and supplementary files (Rummagene). Names were converted to human gene symbols, whatever the organism studied; row order is not kept.

Genes (40): FNDC1, DMP1, GAGE12C, CTSK, COL1A1, C4B, ATP2A1, PIMREG, ACP5, CMYA5, TNNI2, DGAT2, SPATA22, DSP, SOD3, PRKN, CKMT1B, TNNT1, KCNK3, TENM4, MYH1, RIMS2, PCLAF, ITGA7, NDNF, ENPP1, SPP1, ANKRD2, PTPN22, KRT8, INSC, CHAD, RUFY4, MYH7, LIPE, MYBPC1, DGKI, FST, MYH2, TNNC1
Column: 41419_2018_Article_813.nxml--Unnamed_7
Caption: and mRNA expression profiles distinguish primary OS, pulmonary metastatic OS from the controls (Fig. **2**)  Top ten up- and downregulated miRNAs, lncRNAs, and mRNAs in primary OS and OS pulmonary metastasisGene symbolSPP1ACP5PCLAFCOL1A1PIMREGINSCDGKITENM4PTPN22DMP1MYBPC1MYH7MYH1MYH2TNNT1TNNI2ANKRD2TNNC1ATP2A1CMYA5C4BLIPEGAGE12CCKMT1BDGAT2KCNK3SOD3ITGA7RIMS2KRT8SPATA22CTSKNDNFCHADPRKNFNDC1FSTRUFY4ENPP1DSP

Paper: PMC6039476
